Source: Rummagene, which extracts columns of genes from supplementary tables. Genes are given as human symbols even where the study used another organism, and not in the table's order.

Genes (157): ABL1, ACAA2, AKT1, ANO6, ARL6IP5, ARMC10, ATF4, ATM, BAG3, BAG6, BECN1, BIRC2, BIRC6, BMP4, CAPN2, CASP3, CD28, CD44, CFLAR, CHUK, CLU, CSNK2A1, CSNK2A2, CTNNA1, CTTN, CUL3, CUL5, CYCS, DAB2IP, DAP, DAP3, DAPK1, DDX3X, DDX5, DEDD, DNAJA1, DNM1L, EIF2AK3, ENO1, EPHA2, ERCC6, ERN1, FAF1, FAIM, FAM162A, FAM220A, FAS, FASTK, FHOD1, FIS1, GABARAP, GHITM, GNAI2, GNAI3, GPX1, GRINA, GSK3B, GSKIP, HERPUD1, HIF1A, HINT1, HIP1, HIPK2, HNRNPK, HSPB1, ICAM1, IFI6, IL1B, IL1RAP, ITGA5, ITGAV, ITGB1, ITPRIP, KRT18, MDM2, MLH1, MMP9, MSX1, MUL1, MYD88, MYLK, NACC2, NONO, P4HB, PAK2, PAWR, PDCD10, PDIA3, PDK2, PEA15, PHIP, PHLDA3, PIK3CG, PIK3R1, PLAUR, PLSCR3, PML, PMP22, PPIA, PPM1F, PRKAR1A, PSME3, PTEN, PTRH2, RAF1, RB1CC1, ROCK1, RPL11, RPL26, RPS27L, RPS6KB1, RPS7, SERINC3, SERPINE1, SFRP1, SGMS1, SGPL1, SH3RF1, SKIL, SNAI1, SNAI2, SOD1, SP100, STK4, STRADB, TAF9, TCF7L2, TFDP2, TGFB2, TGFBR1, THBS1, TICAM1, TMBIM1, TMBIM6, TMEM14A, TNF, TNFRSF10B, TNFRSF12A, TNFRSF1A, TOPORS, TP53, TP53BP2, TPM1, TRIAP1, TXNDC12, UACA, UBB, UBE2K, URI1, XBP1, XIAP, YWHAE, YWHAH, YWHAQ, YWHAZ, ZDHHC3, ZMYND11
Column: Table4.csv--immune_cells

Paper: PMC11615439
